Paper: PMC4924651 (part 4 of 4)
Gene lists read by software from the paper's tables and supplementary files (Rummagene). Names were converted to human gene symbols, whatever the organism studied; row order is not kept.

Column: oncotarget-07-13416-s003.xlsx-DE_lncRNA_human-Unnamed_37
Caption: found 7368 lncRNAs to be expressed in human cord blood CD4+ cells before activation (**Table S2**)
Genes (192): ABCA2, ABTB3, ACOT7, AFF2, AGFG2, AHNAK, AK5, ANXA1, AOAH, APOBR, ATP1B1, CBLB, CCDC50, CCL2, CCL20, CCL3, CCND1, CCNG2, CCNI2, CD1A, CD1C, CD27, CD274, CD276, CD79B, CD9, CD99, CDHR3, CDK6, CDYL2, CENPK, CFL2, CGAS, CISH, CITED2, COL18A1, COL6A3, CORO6, CR2, CSF1, CSF2, CST3, CTSB, CTSL, CXCL8, CXCR3, DAPK1, DISP1, DIXDC1, DNAJC18, DPP4, DUSP29, DUSP4, DZIP3, ELL2, ELOVL6, ESPL1, EVA1C, F5, FAM167A, FAM89A, FBXO6, FCAR, FCER1G, FCMR, FGFBP3, FGFR1, FHL2, FKBP5, FOXP3, FURIN, FUT8, G0S2, GAL, GBGT1, GDPGP1, GLT1D1, GNAI1, HBG2, HDAC10, HLA-DRA, HPCAL4, HSD11B2, HVCN1, ICOSLG, IER3, IFI16, IL12RB2, IL16, IL18RAP, IL1R2, IL1RN, IL23A, IL2RB, INPP4B, INSIG1, IPCEF1, IRF8, ISM1, ITGB2, KLF11, KLF2, KLF7, KLRG1, KLRK1, LAYN, LDHA, LENG9, LGMN, LIF, LPP, LRRC32, LYZ, MAPK13, MAST4, MICAL2, MYB, NAP1L5, NDFIP2, NDUFAF8, NIPAL4, NKD2, NPFF, NR4A2, NRROS, OAF, OASL, PALM2AKAP2, PCSK1N, PDCD1, PDE1B, PDE6G, PELI1, PGBD1, PIK3R6, PLAGL1, PLP2, POU2F2, PPP1R16B, PPP1R18, PRKCB, PRPS2, PTGFRN, PUS3, QPCT, RBPJ, RCSD1, RDX, RGL1, RORA, RORC, RUBCNL, RUNX1, S100A8, S100A9, SDC4, SEMA7A, SEPTIN11, SERPINB1, SERPINB6, SGCB, SHB, SHF, SIPA1L3, SLC1A5, SLC27A2, SLC41A2, SOCS2, SOS1, SRD5A3, STAT1, STIMATE, STX11, SUSD6, TAGLN3, TASL, TGFBI, THBS1, THEM5, THEMIS2, TNFRSF12A, TNFRSF21, TNFSF11, TNS3, TRPM2, TSPAN32, TUBA1A, TXNIP, TYMP, VPS37B, ZBTB7C, ZFP36L2

Column: oncotarget-07-13416-s003.xlsx-lncRNA_up-Unnamed_4
Caption: found 7368 lncRNAs to be expressed in human cord blood CD4+ cells before activation (**Table S2**)
Genes (7): ANAPC1, BCL2L11, CD101, IL21, KLF14, MALT1, PLGLB2

Column: oncotarget-07-13416-s003.xlsx-lncRNA_down-Unnamed_4
Caption: found 7368 lncRNAs to be expressed in human cord blood CD4+ cells before activation (**Table S2**)
Genes (5): BCL2L1, CCND3, FOXP1, PTTG1, TRIB1

Column: oncotarget-07-13416-s005.xlsx-Human_all_time_points-Unnamed_0
Caption: regulated in both species at least at one time point (Figure 3A, Figure S2A, **Table S4**)
Genes (964): ABAT, ABCA1, ABCA2, ABCD2, ABCG1, ABCG2, ABHD4, ABTB3, ACOT7, ACSS1, ACVR1, ACYP1, ADA2, ADAM19, ADAP1, ADD2, ADGRG1, ADM5, ADORA2A, ADTRP, AFAP1, AFF2, AFF3, AGFG2, AHCYL2, AHNAK, AK5, ALAS2, ALCAM, ANK1, ANKRD55, ANLN, ANXA1, ANXA2R, ANXA3, AOAH, APBA1, APBA2, APBB1IP, APLP1, APOBEC3C, APOBR, APOD, APOL1, APOL2, APOL6, AQP3, ARC, ARHGAP25, ARHGEF3, ARID5A, ARID5B, ARL3, AS3MT, ASB2, ASCL2, ATF3, ATM, ATOSB, ATP12A, ATP1B1, ATP2B4, ATP6V1G2, ATP8A1, ATXN1, AXIN2, B3GALNT1, B3GNT5, BASP1, BATF, BATF3, BBC3, BCAR3, BCL2A1, BCL3, BCL6, BCOR, BFSP2, BGLAP, BHLHE40, BMPR2, BTLA, BTN2A2, C11orf21, C16orf54, C17orf58, C19orf38, C1orf162, C4BPB, C5AR1, CA2, CA6, CA8, CABLES1, CABP4, CACNA2D4, CALD1, CAPG, CAPN2, CARD16, CARMIL3, CASP1, CASP4, CASS4, CBLB, CBS, CBX4, CBX8, CCDC106, CCDC50, CCDC74A, CCDC74B, CCL2, CCL20, CCL22, CCL7, CCND1, CCNG2, CCNI2, CCR4, CCR6, CD101, CD109, CD160, CD1A, CD1C, CD200, CD22, CD248, CD27, CD274, CD276, CD300A, CD33, CD38, CD40LG, CD48, CD52, CD69, CD70, CD79B, CD82, CD84, CD9, CD99, CDC42BPB, CDCP1, CDHR1, CDHR3, CDK6, CDKN1A, CDKN2C, CDRT4, CDYL2, CEACAM1, CEACAM21, CEND1, CENPK, CEP112, CEP170B, CFL2, CFP, CGAS, CHN1, CHRNA6, CHST2, CHST3, CIMAP1B, CISH, CITED2, CLEC17A, CLEC2B, CLEC4D, CLIC3, CLIC5, CLMB, CLN3, CMPK2, CMTM8, CNIH2, CNP, COL15A1, COL18A1, COL1A1, COL1A2, COL6A1, COL6A2, COL6A3, CORO2A, CORO6, COXFA4L3, CPA5, CPM, CPNE7, CPT1A, CPVL, CR2, CRIM1, CRIP2, CRTAM, CRYBG1, CSF1, CSF1R, CSF2, CSF3R, CST3, CST7, CSTF2T, CTLA4, CTNNAL1, CTSB, CTSF, CTSH, CTSL, CTSS, CXCL13, CXCL8, CXCR3, CXCR5, CXorf65, CYB5R2, CYP1A1, CYP1B1, CYSLTR1, CYTH3, DACT1, DACT3, DAPK1, DBH, DBP, DDIT4, DDR1, DDX60, DENND3, DEPP1, DGKH, DHDH, DHRS2, DHRS3, DHRS9, DISP1, DIXDC1, DMD, DMTN, DNAJB13, DNAJC12, DNAJC18, DOK2, DPEP2, DPF3, DPP4, DRP2, DTNBP1, DTX3L, DUSP1, DUSP10, DUSP29, DUSP4, DUSP6, DZIP3, EBI3, EGR4, EIF4EBP3, ELAPOR1, ELL2, ELOVL6, EMP1, ENDOD1, ENOX1, EPHA1, EPHA4, EPHX2, EPSTI1, ERP27, ERVH48-1, ESPL1, ETV6, EVA1C, EVI2B, F2RL1, F5, FAAH2, FAM167A, FAM184A, FAM43A, FAM89A, FAR2, FAS, FASLG, FBXO15, FBXO34, FBXO6, FCAR, FCER1G, FCMR, FES, FGFBP2, FGFBP3, FGFR1, FGL2, FHIT, FHL2, FHL3, FKBP5, FLI1, FLNA, FLT1, FLVCR2, FMNL2, FNBP1L, FNDC9, FOS, FOSB, FOSL1, FOSL2, FOXP3, FOXP4, FRAT2, FRMD4B, FRY, FSCN1, FSD1, FURIN, FUT7, FUT8, FYB1, FYN, G0S2, GAB2, GAD1, GADD45B, GADD45G, GAL, GALNT10, GAPT, GAS6, GATA3, GBGT1, GBP1, GBP2, GBP3, GBP4, GBP5, GCA, GCNT1, GCSAML, GDPGP1, GIMAP4, GIMAP5, GIMAP7, GJB6, GLI1, GLRX, GLT1D1, GMPPB, GNA15, GNAI1, GNG10, GNG4, GNG8, GNGT2, GPA33, GPAT3, GPC1, GPR132, GPR146, GPR157, GPR171, GPR174, GPR18, GPR55, GPR65, GPR68, GPR87, GPRIN3, GRB7, GRHL1, GSDME, GSTA4, GSTM2, GTF2IRD1, GUCY1A1, GUCY1B1, GZMA, GZMB, HACD4, HAGHL, HAPLN3, HBA1, HBA2, HBB, HBEGF, HBG1, HBG2, HCAR1, HDAC10, HDAC9, HDGFL3, HECTD2, HELZ2, HES1, HIC1, HLA-DMB, HLA-DPA1, HLA-DPB1, HLA-DQB1, HLA-DRA, HLA-DRB1, HLA-DRB5, HMSD, HPCAL4, HPGDS, HS3ST3B1, HSD11B2, HSPG2, HVCN1, ICAM1, ICOSLG, ID1, ID3, IDS, IER3, IER5L, IFI16, IFI30, IFI44, IFI44L, IFIT2, IFIT3, IFIT5, IFNAR2-IL10RB, IFNG, IGF2BP3, IGFBP4, IGFLR1, IKZF2, IKZF4, IL10RA, IL12RB2, IL13, IL16, IL17A, IL17F, IL18RAP, IL1A, IL1B, IL1R1, IL1R2, IL1RN, IL2, IL21, IL22, IL23A, IL23R, IL26, IL2RB, IL33R, IL4I1, IL6, IL6ST, IL9, IL9R, INPP4B, INPP5F, INSIG1, IPCEF1, IRF1, IRF2, IRF4, IRF7, IRF8, IRF9, IRS2, ISM1, ITGA2, ITGA3, ITGAE, ITGB2, ITGB7, ITIH4, ITM2A, JAG2, JAKMIP1, JAZF1, JUN, JUNB, JUP, KCNA3, KCNC3, KCNG3, KCNJ15, KCTD7, KDSR, KIAA0040, KIF26B, KIF5A, KIF5C, KIFC1, KIFC3, KLF11, KLF2, KLF3, KLF7, KLHL13, KLHL15, KLHL29, KLHL3, KLHL6, KLRD1, KLRG1, KLRK1, KRT79, KSR1, LACTB, LAG3, LAIR2, LAMA3, LAMP3, LAX1, LAYN, LBH, LCN12, LDHA, LDLR, LGALS1, LGALS3, LGI4, LGMN, LIF, LMCD1, LMNA, LMNB1, LOXL3, LPAR5, LPAR6, LPCAT2, LPP, LRATD2, LRP11, LRRC32, LRRN3, LTA, LTB, LY9, LY96, LYN, LYPD3, LYZ, MAF, MAFF, MAGI3, MAL, MAML3, MAN1C1, MAP1A, MAP3K1, MAP3K5, MAP3K6, MAP3K8, MAP6D1, MAPK11, MAPK13, MAPRE2, MAST4, MCOLN2, MCTP1, ME3, MEF2C, MELTF, MEST, MGAT5B, MICAL2, MINDY1, MINPP1, MMP2, MMP25, MMP9, MNMIP1, MT1X, MTSS1, MTUS1, MUC1, MVP, MX1, MYADM, MYB, MYO1C, MYO1E, MYO1F, MYO1G, MZB1, NABP1, NAP1L5, NAPSA, NCALD, NCEH1, NCR3, NCS1, NDFIP2, NDUFAF8, NEU4, NEXN, NFATC1, NFIL3, NFKBID, NHS, NINJ2, NIPAL1, NIPAL4, NKD1, NKD2, NLRP3, NLRP6, NOTCH1, NPFF, NR4A1, NR4A2, NR4A3, NRIP3, NRROS, NTRK1, NTRK3, NUAK2, NUCB1, OAF, OAS1, OAS2, OAS3, OASL, OLFM2, OSBPL10, OSBPL1A, OSBPL3, OSCP1, OSM, OTUD1, P2RY10, PAFAH2, PALD1, PALLD, PAOX, PAQR8, PARP9, PBXIP1, PCBP3, PCSK1N, PDCD1, PDE1B, PDE6G, PDE7B, PELI1, PERP, PFKFB3, PGBD1, PGGHG, PHACTR1, PHEX, PHLDA1, PHLDA3, PIK3AP1, PIK3CG, PIK3R5, PIM2, PIP4P2, PLAC8, PLAGL1, PLAUR, PLCH1, PLCXD2, PLGRKT, PLK2, PLLP, PLP2, PLSCR1, PLTP, PLXNC1, PMEPA1, PNPLA7, POU2AF1, POU2F2, PPARG, PPP1R16B, PPP1R18, PPP1R3B, PPP1R3E, PPP3CA, PRDM1, PREX1, PRG4, PRKCB, PRKD3, PRPS2, PRR5L, PRSS23, PSTPIP1, PTCH1, PTGER2, PTGFRN, PTGIR, PTGR1, PTGS2, PTHLH, PTK2, PTK2B, PTMS, PTTG1, PUS3, PYHIN1, QPCT, QPCTL, RAB11FIP1, RAB11FIP5, RAB15, RAB37, RAB38, RAMP1, RAPGEF6, RARG, RASGRF2, RASGRP3, RASGRP4, RBM47, RBPJ, RCBTB2, RCSD1, RDH10, RDX, REC8, REEP2, RFX2, RGL1, RGS1, RGS14, RGS16, RHOB, RHOBTB3, RHOU, RIGI, RILPL2, RIMKLB, RIN3, RIPK2, RNASEL, RNF157, ROR1, RORA, RORC, RRM2B, RSAD2, RTEL1, RTKN, RTN2, RTP4, RUBCNL, RUNX1, RXRA, RYR1, S100A2, S100A4, S100A8, S100A9, SALL2, SAMD3, SAMD9, SAMD9L, SARDH, SBF2, SBNO2, SDC4, SECTM1, SEMA4A, SEMA4C, SEMA7A, SEPHS2, SEPTIN11, SEPTIN5, SERPINA1, SERPINB1, SERPINB2, SERPINB6, SERTAD2, SESN1, SESN3, SFMBT2, SFN, SGCB, SGK1, SGPL1, SH3RF1, SHB, SHF, SHISA8, SIK1, SIPA1L2, SIPA1L3, SIRPB1, SIRPG, SIT1, SKIL, SLAMF1, SLAMF6, SLC16A5, SLC16A7, SLC1A5, SLC22A1, SLC27A2, SLC2A6, SLC35E4, SLC35F3, SLC40A1, SLC41A2, SLC43A2, SLC7A8, SLC9A3, SLFN11, SMAD3, SMAD7, SMC4, SMIM10L2A, SMIM14, SMIM3, SMKR1, SMTNL1, SNPH, SNX30, SNX33, SOCS1, SOCS2, SOCS3, SOS1, SP110, SPARC, SPATS2L, SPECC1, SPHK1, SPI1, SPP1, SPRY2, SPRY4, SPSB1, SRD5A3, SSBP2, ST3GAL5, ST8SIA1, STAP1, STARD4, STAT1, STAT2, STAT4, STIMATE, STING1, STOM, STRIP2, STX11, SUSD4, SUSD6, SYN1, SYNE2, SYP, SYTL2, TAF4B, TAFA2, TAGLN3, TAP1, TASL, TBKBP1, TBX21, TCP11L2, TEAD4, TENT5C, TFAP2E, TGFB1, TGFBI, THBS1, THEM5, THEMIS2, TIAM2, TIFA, TIGIT, TIPE2, TIPE3, TLE2, TLR1, TLR5, TMC8, TMEM120A, TMEM131L, TMEM200A, TMEM70, TMIE, TMIGD2, TMPRSS3, TMPRSS6, TNF, TNFAIP3, TNFRSF10D, TNFRSF11A, TNFRSF12A, TNFRSF13C, TNFRSF21, TNFSF10, TNFSF11, TNFSF12, TNFSF13B, TNFSF8, TNIP3, TNNT3, TNS3, TP53INP2, TPST1, TRAF3IP3, TRAFD1, TRIB2, TRIM21, TRIM22, TRIM25, TRIM38, TRIM8, TRPM2, TSC22D3, TSPAN18, TSPAN32, TTBK1, TTC24, TUBA1A, TUBB3, TUFT1, TYMP, UBA7, UBASH3A, UBE2L6, UCHL1, UCP2, USP6NL, UTRN, VAMP1, VASH1, VAV1, VAV3, VDR, VIPR1, VNN2, VOPP1, VPS37B, WIPF1, WNT10A, XAF1, XCL1, YJEFN3, YPEL5, ZBED2, ZBTB18, ZBTB42, ZBTB7C, ZEB2, ZFP36L2, ZHX2, ZNF268, ZNF385A, ZNF563, ZNF75D, ZNF831, ZNF853, ZNRF1

Column: oncotarget-07-13416-s005.xlsx-Human_all_time_points-Unnamed_1
Caption: regulated in both species at least at one time point (Figure 3A, Figure S2A, **Table S4**)
Genes (973): ABAT, ABCA1, ABCA2, ABCD2, ABCG1, ABCG2, ABHD4, ABTB3, ACOT7, ACSS1, ACVR1, ACYP1, ADA2, ADAM19, ADAP1, ADD2, ADGRG1, ADM5, ADORA2A, ADRA2B, ADTRP, AFAP1, AFF2, AFF3, AGFG2, AHCYL2, AHNAK, AK5, ALAS2, ALCAM, ANK1, ANKRD55, ANLN, ANXA1, ANXA2R, ANXA3, AOAH, APBA1, APBA2, APBB1IP, APLP1, APOBEC3C, APOBR, APOD, APOL1, APOL2, APOL6, AQP3, ARC, ARHGAP25, ARHGEF3, ARID5A, ARID5B, ARL3, AS3MT, ASB2, ASCL2, ATF3, ATM, ATOSB, ATP12A, ATP1B1, ATP2B4, ATP6V1G2, ATP8A1, ATXN1, AXIN2, B3GALNT1, B3GNT5, BASP1, BATF, BATF3, BBC3, BCAR3, BCL2A1, BCL3, BCL6, BCOR, BFSP2, BGLAP, BHLHE40, BMPR2, BTLA, BTN2A2, C11orf21, C16orf54, C17orf58, C19orf38, C1orf162, C4BPB, C5AR1, CA2, CA6, CA8, CABLES1, CABP4, CACNA2D4, CALD1, CAPG, CAPN2, CARD16, CARMIL3, CASP1, CASP4, CASS4, CBLB, CBS, CBX4, CBX8, CCDC106, CCDC50, CCDC74A, CCDC74B, CCL2, CCL20, CCL22, CCL3, CCL4, CCL5, CCL7, CCND1, CCNG2, CCNI2, CCR4, CCR6, CD101, CD109, CD160, CD1A, CD1C, CD200, CD22, CD248, CD27, CD274, CD276, CD300A, CD33, CD38, CD40LG, CD48, CD52, CD69, CD70, CD79B, CD82, CD84, CD9, CD99, CDC42BPB, CDCP1, CDHR1, CDHR3, CDK6, CDKN1A, CDKN2C, CDRT4, CDYL2, CEACAM1, CEACAM21, CEND1, CENPK, CEP112, CEP170B, CFL2, CFP, CGAS, CHN1, CHRNA6, CHST2, CHST3, CIMAP1B, CISH, CITED2, CLEC17A, CLEC2B, CLEC4D, CLIC3, CLIC5, CLMB, CLN3, CMPK2, CMTM8, CNIH2, CNP, COL15A1, COL18A1, COL1A1, COL1A2, COL6A1, COL6A2, COL6A3, CORO2A, CORO6, COXFA4L3, CPA5, CPM, CPNE7, CPT1A, CPVL, CR2, CRIM1, CRIP2, CRTAM, CSF1, CSF1R, CSF2, CSF3R, CST3, CST7, CSTF2T, CTLA4, CTNNAL1, CTSB, CTSF, CTSH, CTSL, CTSS, CXCL13, CXCL8, CXCR3, CXCR5, CXorf65, CYB5R2, CYP1A1, CYP1B1, CYSLTR1, CYTH3, DACT1, DACT3, DAPK1, DBH, DBP, DDIT4, DDR1, DDX60, DENND3, DEPP1, DGKH, DHDH, DHRS2, DHRS3, DHRS9, DISP1, DIXDC1, DMD, DMTN, DNAJB13, DNAJC12, DNAJC18, DOK2, DPEP2, DPF3, DPP4, DRP2, DTNBP1, DTX3L, DUSP1, DUSP10, DUSP29, DUSP4, DUSP6, DZIP3, EBI3, EGR4, EIF4EBP3, ELAPOR1, ELL2, ELOVL6, EMP1, ENDOD1, ENOX1, EPHA1, EPHA4, EPHX2, EPSTI1, ERP27, ERVH48-1, ESPL1, ETV6, EVA1C, EVI2B, F2RL1, F5, FAAH2, FAM167A, FAM184A, FAM43A, FAM89A, FAR2, FAS, FASLG, FBXO15, FBXO34, FBXO6, FCAR, FCER1G, FCGBP, FCMR, FES, FGFBP2, FGFBP3, FGFR1, FGL2, FHIT, FHL2, FHL3, FKBP5, FLI1, FLNA, FLT1, FMNL2, FNBP1L, FNDC9, FOS, FOSB, FOSL1, FOSL2, FOXP3, FOXP4, FRAT2, FRMD4B, FRY, FSCN1, FSD1, FURIN, FUT7, FUT8, FYB1, FYN, G0S2, GAB2, GAD1, GADD45B, GADD45G, GAL, GALNT10, GAPT, GAS6, GATA3, GBGT1, GBP1, GBP2, GBP3, GBP4, GBP5, GCA, GCNT1, GCSAML, GDF10, GDPGP1, GIMAP4, GIMAP5, GIMAP7, GJB6, GLI1, GLRX, GLT1D1, GMPPB, GNA15, GNAI1, GNG10, GNG4, GNG8, GNGT2, GPA33, GPC1, GPR132, GPR146, GPR157, GPR171, GPR174, GPR18, GPR55, GPR65, GPR68, GPR87, GPRIN3, GRB7, GRHL1, GSDME, GSTA4, GSTM2, GTF2IRD1, GUCY1A1, GUCY1B1, GZMA, GZMB, HACD4, HAGHL, HAPLN3, HBA1, HBA2, HBB, HBEGF, HBG1, HBG2, HCAR1, HDAC10, HDAC9, HECTD2, HES1, HIC1, HLA-DMB, HLA-DPA1, HLA-DPB1, HLA-DQB1, HLA-DRA, HLA-DRB1, HLA-DRB5, HMSD, HPCAL4, HPGDS, HS3ST3B1, HSD11B2, HSPG2, HVCN1, ICAM1, ICOSLG, ID1, ID3, IDS, IER3, IER5L, IFI16, IFI30, IFI44, IFI44L, IFIT2, IFIT3, IFIT5, IFNG, IGF2BP3, IGFBP4, IGFLR1, IKBKE, IKZF2, IKZF3, IKZF4, IL10RA, IL12RB2, IL13, IL16, IL17A, IL17F, IL18RAP, IL1A, IL1B, IL1R1, IL1R2, IL1RN, IL2, IL21, IL22, IL23A, IL23R, IL26, IL2RB, IL33R, IL4I1, IL6, IL6ST, IL9, IL9R, INPP4B, INPP5F, INSIG1, IPCEF1, IQCJ-SCHIP1, IRF1, IRF2, IRF4, IRF7, IRF8, IRF9, IRS2, ISM1, ITGA2, ITGA3, ITGAE, ITGB2, ITGB7, ITIH4, ITM2A, JAG2, JAKMIP1, JAZF1, JUN, JUNB, JUP, KCNA3, KCNC3, KCNG3, KCNJ15, KCTD7, KDSR, KIAA0040, KIF26B, KIF5A, KIF5C, KIFC1, KIFC3, KLF11, KLF2, KLF3, KLF7, KLHL13, KLHL15, KLHL23, KLHL29, KLHL3, KLHL6, KLRD1, KLRG1, KLRK1, KRT79, KSR1, LACTB, LAG3, LAIR2, LAMA3, LAMP3, LAX1, LAYN, LBH, LCN12, LDHA, LDLR, LENG9, LGALS1, LGALS3, LGI4, LGMN, LIF, LMCD1, LMNA, LMNB1, LOXL3, LPAR5, LPAR6, LPCAT2, LPP, LRATD2, LRP11, LRRC32, LRRN3, LTA, LTB, LY9, LY96, LYN, LYPD3, LYZ, MAF, MAFF, MAGI3, MAL, MAML3, MAN1C1, MAP1A, MAP3K1, MAP3K5, MAP3K6, MAP3K8, MAP6D1, MAPK11, MAPK13, MAPRE2, MAST4, MCOLN2, MCTP1, ME3, MEF2C, MELTF, MEST, MGAT5B, MICAL2, MINDY1, MINPP1, MMP2, MMP25, MMP9, MNMIP1, MT1X, MTSS1, MTUS1, MUC1, MUSTN1, MVP, MX1, MYADM, MYB, MYO1C, MYO1E, MYO1F, MYO1G, NABP1, NAP1L5, NAPSA, NBL1, NCALD, NCEH1, NCR3, NCS1, NDFIP2, NDUFAF8, NEU4, NEXN, NFATC1, NFIL3, NFKBID, NHS, NINJ2, NIPAL1, NIPAL4, NKD1, NKD2, NLRP3, NLRP6, NOTCH1, NPFF, NR4A1, NR4A2, NR4A3, NRIP3, NRROS, NTRK1, NTRK3, NUAK2, NUCB1, OAF, OAS1, OAS2, OAS3, OASL, OLFM2, OSBPL10, OSBPL1A, OSBPL3, OSCP1, OSM, OTUD1, P2RY10, PAFAH2, PALD1, PALLD, PALM2AKAP2, PAOX, PAQR8, PARP9, PBXIP1, PCBP3, PCGF2, PCSK1N, PDCD1, PDE1B, PDE6G, PDE7B, PELI1, PERP, PFKFB3, PGBD1, PGGHG, PHACTR1, PHEX, PHLDA1, PHLDA3, PIK3AP1, PIK3CG, PIK3R5, PIK3R6, PIM2, PIP4P2, PLAC8, PLAGL1, PLAUR, PLCH1, PLCXD2, PLGRKT, PLK2, PLLP, PLP2, PLSCR1, PLTP, PLXNC1, PMEPA1, PNPLA7, POU2AF1, POU2F2, PPARG, PPP1R16B, PPP1R18, PPP1R3B, PPP1R3E, PPP3CA, PRDM1, PREX1, PRG4, PRKCB, PRKD3, PRPS2, PRR33, PRR5L, PRSS23, PSTPIP1, PTCH1, PTGER2, PTGFRN, PTGIR, PTGR1, PTGS2, PTHLH, PTK2, PTK2B, PTMS, PTTG1, PUS3, PYHIN1, QPCT, QPCTL, RAB11FIP1, RAB11FIP5, RAB15, RAB37, RAB38, RAMP1, RAPGEF6, RARG, RASGRF2, RASGRP3, RASGRP4, RBM47, RBPJ, RCBTB2, RCSD1, RDH10, RDX, REC8, REEP2, RFX2, RGL1, RGS1, RGS14, RGS16, RHOB, RHOBTB3, RHOU, RIGI, RILPL2, RIMKLB, RIN3, RIPK2, RNASEL, RNF157, ROR1, RORA, RORC, RRM2B, RSAD2, RTKN, RTN2, RTP4, RUBCNL, RUNX1, RXRA, RYR1, S100A2, S100A4, S100A8, S100A9, SALL2, SAMD3, SAMD4A, SAMD9, SAMD9L, SARDH, SBF2, SBNO2, SDC4, SECTM1, SEMA4A, SEMA4C, SEMA7A, SEPHS2, SEPTIN11, SEPTIN5, SERPINA1, SERPINB1, SERPINB2, SERPINB6, SERTAD2, SESN1, SESN3, SFMBT2, SFN, SGCB, SGK1, SGPL1, SH3RF1, SHB, SHF, SHISA8, SIK1, SIPA1L2, SIPA1L3, SIRPB1, SIRPG, SIT1, SKIL, SLAMF1, SLAMF6, SLC16A5, SLC16A7, SLC1A5, SLC22A1, SLC27A2, SLC2A6, SLC35E4, SLC35F3, SLC40A1, SLC41A2, SLC43A2, SLC7A8, SLC9A3, SLFN11, SMAD3, SMAD7, SMC4, SMIM14, SMTNL1, SNPH, SNX30, SNX33, SOCS1, SOCS2, SOCS3, SOD2, SOS1, SP110, SPARC, SPATS2L, SPECC1, SPHK1, SPI1, SPON1, SPP1, SPRY2, SPRY4, SPSB1, SRD5A3, SSBP2, ST3GAL5, ST8SIA1, STAP1, STARD4, STAT1, STAT2, STAT4, STIMATE, STING1, STOM, STRIP2, STX11, SUSD4, SUSD6, SYN1, SYNE2, SYP, SYTL2, TAF4B, TAFA2, TAGLN3, TAP1, TASL, TBKBP1, TBX21, TCP11L2, TEAD4, TENT5C, TFAP2E, TGFB1, TGFBI, THBS1, THEM5, THEMIS2, TIAM2, TIFA, TIGIT, TIPE2, TIPE3, TLE2, TLR1, TLR5, TMC8, TMEM120A, TMEM131L, TMEM200A, TMEM70, TMIE, TMIGD2, TMPRSS3, TMPRSS6, TNF, TNFAIP3, TNFRSF10D, TNFRSF11A, TNFRSF12A, TNFRSF13C, TNFRSF21, TNFSF10, TNFSF11, TNFSF12, TNFSF13B, TNFSF8, TNIP3, TNNT3, TNS3, TP53INP2, TPST1, TRAF3IP3, TRAFD1, TRIB2, TRIM21, TRIM22, TRIM25, TRIM38, TRIM8, TRPM2, TSC22D3, TSPAN18, TSPAN32, TTBK1, TTC24, TUBA1A, TUBB3, TUFT1, TXNIP, TYMP, UBA7, UBASH3A, UBE2L6, UCHL1, UCP2, USP6NL, UTRN, VAMP1, VASH1, VAV1, VAV3, VDR, VIPR1, VNN2, VOPP1, VPS37B, WIPF1, WNT10A, XAF1, XCL1, YJEFN3, YPEL5, ZBED2, ZBTB18, ZBTB42, ZBTB7C, ZEB2, ZFP36L2, ZHX2, ZNF268, ZNF385A, ZNF563, ZNF75D, ZNF831, ZNRF1

Column: oncotarget-07-13416-s005.xlsx-Orthologs_up-Unnamed_0
Caption: regulated in both species at least at one time point (Figure 3A, Figure S2A, **Table S4**)
Genes (172): ADAM19, ANXA3, APOL1, APOL2, AQP3, ARHGAP25, ARID5A, ARID5B, ATOSB, ATP2B4, BASP1, BATF, BATF3, BCL3, CA2, CAPG, CCL20, CCR6, CD101, CDK6, CDKN1A, CISH, CMPK2, COL15A1, COXFA4L3, CRYBG1, CTLA4, CTSL, CXCR3, CXCR5, CYP1A1, DDX60, DENND3, DTX3L, DUSP4, ELL2, ELOVL6, EMP1, ENDOD1, EPSTI1, ETV6, F2RL1, FAS, FES, FLI1, FNDC9, FOSL1, FOSL2, FOXP3, FRMD4B, FURIN, GAD1, GADD45G, GBP5, GCNT1, GIMAP4, GIMAP5, GIMAP7, GLRX, GNGT2, GPRIN3, GRB7, GRHL1, GZMB, HELZ2, ICAM1, ID1, IFIT2, IFIT3, IFNG, IGFBP4, IKZF4, IL12RB2, IL17A, IL17F, IL1R1, IL1RN, IL21, IL23R, IL2RB, IL9, IRF1, IRF4, IRF7, IRF8, IRF9, ITGA3, JAG2, JUN, JUNB, KIF5C, KIFC3, KLF11, KLHL6, KLRD1, LAG3, LGALS1, LGALS3, LIF, LMNA, LMNB1, LPP, MAF, MAFF, MAGI3, MAP3K8, MUC1, MX1, NCS1, NFIL3, NIPAL1, NOTCH1, OAS1, OAS2, OAS3, OASL, OLFM2, OSM, PARP9, PLAUR, PLSCR1, PLTP, PMEPA1, PPP1R16B, PPP1R3B, PRDM1, PREX1, PRR5L, PTGFRN, RAPGEF6, RBPJ, RGS1, RHOB, RIGI, RORA, RORC, RSAD2, RUNX1, SAMD9L, SBNO2, SDC4, SEMA4A, SEMA7A, SERPINB1, SERPINB6, SIPA1L2, SKIL, SLC2A6, SLC41A2, SLC43A2, SLFN11, SMIM3, SOCS1, SOCS3, SPHK1, SPSB1, STAT1, STAT2, STX11, SYN1, SYP, TAP1, TBKBP1, TBX21, TENT5C, TLE2, TNFRSF12A, TRIM21, UBE2L6, UCHL1, XAF1, ZBTB18

Column: oncotarget-07-13416-s005.xlsx-Orthologs_up-Unnamed_2
Caption: regulated in both species at least at one time point (Figure 3A, Figure S2A, **Table S4**)
Genes (169): ADAM19, ANXA3, APOL1, APOL2, AQP3, ARHGAP25, ARID5A, ARID5B, ATOSB, ATP2B4, BASP1, BATF, BATF3, BCL3, CA2, CAPG, CCL20, CCR6, CD101, CDK6, CDKN1A, CISH, CMPK2, COL15A1, COXFA4L3, CTLA4, CTSL, CXCR3, CXCR5, CYP1A1, DDX60, DENND3, DTX3L, DUSP4, ELL2, ELOVL6, EMP1, ENDOD1, EPSTI1, ETV6, F2RL1, FAS, FES, FLI1, FNDC9, FOSL1, FOSL2, FOXP3, FRMD4B, FURIN, GAD1, GADD45G, GBP5, GCNT1, GIMAP4, GIMAP5, GIMAP7, GLRX, GNGT2, GPRIN3, GRB7, GRHL1, GZMB, ICAM1, ID1, IFIT2, IFIT3, IFNG, IGFBP4, IKZF4, IL12RB2, IL17A, IL17F, IL1R1, IL1RN, IL21, IL23R, IL2RB, IL9, IRF1, IRF4, IRF7, IRF8, IRF9, ITGA3, JAG2, JUN, JUNB, KIF5C, KIFC3, KLF11, KLHL6, KLRD1, LAG3, LGALS1, LGALS3, LIF, LMNA, LMNB1, LPP, MAF, MAFF, MAGI3, MAP3K8, MUC1, MX1, NCS1, NFIL3, NIPAL1, NOTCH1, OAS1, OAS2, OAS3, OASL, OLFM2, OSM, PARP9, PLAUR, PLSCR1, PLTP, PMEPA1, PPP1R16B, PPP1R3B, PRDM1, PREX1, PRR5L, PTGFRN, RAPGEF6, RBPJ, RGS1, RHOB, RIGI, RORA, RORC, RSAD2, RUNX1, SAMD9L, SBNO2, SDC4, SEMA4A, SEMA7A, SERPINB1, SERPINB6, SIPA1L2, SKIL, SLC2A6, SLC41A2, SLC43A2, SLFN11, SOCS1, SOCS3, SPHK1, SPSB1, STAT1, STAT2, STX11, SYN1, SYP, TAP1, TBKBP1, TBX21, TENT5C, TLE2, TNFRSF12A, TRIM21, UBE2L6, UCHL1, XAF1, ZBTB18

Column: oncotarget-07-13416-s005.xlsx-Orthologs_down-Unnamed_0
Caption: regulated in both species at least at one time point (Figure 3A, Figure S2A, **Table S4**)
Genes (121): ADORA2A, ANXA1, APBB1IP, ARC, ARHGEF3, ATXN1, BCL2A1, BTLA, CBLB, CBX4, CCDC50, CD200, CD27, CD40LG, CD79B, CD82, CD84, CD9, CDKN2C, CHST2, CPM, CSF2, CST7, CTSS, DBP, DHRS3, DPP4, DUSP1, DUSP10, EVI2B, FASLG, FHL2, FOS, FOSB, FRAT2, FRY, FYB1, G0S2, GATA3, GPR174, HIC1, HLA-DRB1, HLA-DRB5, ICOSLG, ID3, IER5L, IGF2BP3, IGFLR1, IL10RA, IL16, IL2, INPP4B, IPCEF1, ITM2A, KLF2, KLF3, KLHL3, LBH, LRATD2, LRRC32, LTB, MAP3K1, MAPRE2, MCOLN2, MYB, NFATC1, NR4A1, NR4A2, OAS3, P2RY10, PGGHG, PHLDA1, PIK3CG, PIK3R5, PLXNC1, POU2AF1, POU2F2, PPP3CA, PTCH1, PTGIR, PTK2B, RAB37, RARG, RCSD1, RGL1, RILPL2, RNASEL, RTP4, RXRA, SEMA4C, SEPTIN11, SESN1, SIK1, SIT1, SLAMF6, ST3GAL5, STAP1, STAT4, SYNE2, SYTL2, TASL, TIGIT, TMEM131L, TNF, TNFAIP3, TNFSF10, TNFSF11, TNFSF8, TSC22D3, TSPAN32, UBA7, UBASH3A, UTRN, VAV3, VIPR1, WIPF1, WNT10A, XCL1, ZFP36L2, ZHX2, ZNF831

Column: oncotarget-07-13416-s005.xlsx-Orthologs_down-Unnamed_2
Caption: regulated in both species at least at one time point (Figure 3A, Figure S2A, **Table S4**)
Genes (124): ADORA2A, ANXA1, APBB1IP, ARC, ARHGEF3, ATXN1, BCL2A1, BTLA, CBLB, CBX4, CCDC50, CD200, CD27, CD40LG, CD79B, CD82, CD84, CD9, CDKN2C, CHST2, CPM, CSF2, CST7, CTSS, DBP, DHRS3, DPP4, DUSP1, DUSP10, EVI2B, FASLG, FHL2, FOS, FOSB, FRAT2, FRY, FYB1, G0S2, GATA3, GPR174, HIC1, HLA-DRB1, HLA-DRB5, ICOSLG, ID3, IER5L, IGF2BP3, IGFLR1, IKBKE, IL10RA, IL16, IL2, INPP4B, IPCEF1, ITM2A, KLF2, KLF3, KLHL3, LBH, LRATD2, LRRC32, LTB, MAP3K1, MAPRE2, MCOLN2, MYB, NFATC1, NR4A1, NR4A2, OAS3, P2RY10, PGGHG, PHLDA1, PIK3CG, PIK3R5, PLXNC1, POU2AF1, POU2F2, PPP3CA, PRR33, PTCH1, PTGIR, PTK2B, RAB37, RARG, RCSD1, RGL1, RILPL2, RNASEL, RTP4, RXRA, SEMA4C, SEPTIN11, SESN1, SIK1, SIT1, SLAMF6, ST3GAL5, STAP1, STAT4, SYNE2, SYTL2, TASL, TIGIT, TMEM131L, TNF, TNFAIP3, TNFSF10, TNFSF11, TNFSF8, TSC22D3, TSPAN32, TXNIP, UBA7, UBASH3A, UTRN, VAV3, VIPR1, WIPF1, WNT10A, XCL1, ZFP36L2, ZHX2, ZNF831
